Paper: PMC10957472
Gene lists read by software from the paper's tables and supplementary files (Rummagene). Names were converted to human gene symbols, whatever the organism studied; row order is not kept.

Column: 42256_2024_Article_801.nxml-Table_1-Candidate_gene
Genes (38): MYL2, SYNPO2L, PRDM16, PLN, FDPS, NAV3, SOST, GATA6, TBX5, NKX2-5, ABRA, IGFBP3, ADAMTS1, HEY2, GJA5, PRDM6, TMEM43, ADAMTS18, GOSR2, WNT16, SHOX2, SRL, FGF9, NDUFV2, PITX2, HSPB7, KDM1A, MYH6, TTN, NDRG2, STRN, BAG3, CDKN1A, AFAP1, MYOZ2, ACTN2, KDM2A, ADAMTS6

Column: 42256_2024_801_MOESM1_ESM.pdf-3-candidate_gene
Genes (20): ZNF281, FAT3, PPARGC1A, HAND2, FNDC3B, FBN1, KCNQ1, SLC27A6, RBM20, S100A1, EPHB1, HMGA2, WNT2, EFEMP1, LMCD1, ADAMTSL3, RUNX2, GMDS, KIAA1755, PRKCA

Column: 42256_2024_801_MOESM1_ESM.pdf-4-gene
Genes (41): NDRG2, HEY2, HSPB7, NKX2-5, FGF9, ACTN2, IGFBP3, MYL2, TBX5, ACVR2A, BAG3, ABRA, AFAP1, CDKN1A, KDM1A, PRDM16, ADAMTS1, SHOX2, NAV3, WNT16, STRN, ADAMTS6, MYOZ2, SRL, SYNPO2L, KCNJ2, KDM2A, ADAMTS18, GATA6, SOST, NDUFV2, PITX2, TTN, GJA5, RNF11, FDPS, GOSR2, PRDM6, MYH6, PLN, TMEM43

Column: 42256_2024_801_MOESM1_ESM.pdf-5-gene
Genes (17): S100A1, RUNX2, RBM20, FNDC3B, SLC27A6, PPARGC1A, FBN1, WNT2, ZNF281, KIAA1755, ADAMTSL3, EPHB1, GMDS, EFEMP1, LMCD1, HAND2, KCNQ1

Column: 42256_2024_801_MOESM1_ESM.pdf-6-Loci
Genes (43): SLC27A6, WNT16, FDPS, RBM20, MYH6, NKX2-5, EPHB1, ZNF281, GJA5, SHOX2, NAV3, IGFBP3, GOSR2, FBN1, LMCD1, AFAP1, RUNX2, ADAMTS18, ACTN2, EFEMP1, ABRA, MYOZ2, PRDM6, PRDM16, WNT2, ADAMTS1, HAND2, KIAA1755, ADAMTS6, SYNPO2L, TBX5, NDRG2, ADAMTSL3, CDKN1A, STRN, PITX2, TTN, ACVR2A, HEY2, GATA6, HSPB7, SOST, KDM1A

Column: 42256_2024_801_MOESM3_ESM.xlsx-SPrediXcan_gene_expression-gene_name
Genes (67): GOSR2, EFNA1, STRN, PLN, FKBP7, RIT1, FAM78A, HOXB2, ARHGEF2, CDKN1A, MTUS1, SLC27A6, PRKRA, SH2B3, CENPW, FNDC3B, HSPB7, TTC39A, MYH7, MYH6, S100A1, PDZRN3, AGAP5, NKX2-5, ARLN, S100A16, POFUT4, S100A14, TCF21, LRRC37A2, CHTOP, SYNPO2L, MSTO1, SOST, SEC24C, GBA1, RAD9A, TRIP6, ACTN2, MAPT, CLK2, CENPV, DPF3, CEP85L, PRKCA, GON4L, PIGL, MYOZ1, SYT11, PLCL1, KDM2A, CRHR1, SNAPIN, FDPS, PRDM5, WNT3, ARHGAP27, HCN3, PLEKHA3, LRRC37A, S100A13, SCAMP3, VPS53, RUSC1, NPR1, ENTREP3, ADAM15

Column: 42256_2024_801_MOESM3_ESM.xlsx-SPrediXcan_intron_excision-gene_name
Genes (58): PDE5A, NDST2, COL8A1, GOSR2, TTN, FKBP7, KHDC4, ARHGAP27, BAG3, YY1AP1, CWC27, ILF2, PKDCC, HSPA4, KANSL1, S100A16, SEC24C, SIPA1L1, ZSWIM8, SYNPO2L, MAPT, VCAN, THBS3, LXN, PIGL, USP53, CRHR1, FDPS, MICU2, ATXN2, NPR1, ARHGEF2, PALLD, E2F6, CARNS1, POFUT4, PJVK, SRL, NSF, MSTO1, TBX5, CHTOP, CAMK2G, ACAD10, PLEKHM1, HCN3, GJA5, SYT11, ADAM15, MLF1, CCDC91, PRKRA, CLK2, ARMC8, ENTREP3, SCAMP3, S100A13, RIT1

Column: 42256_2024_801_MOESM3_ESM.xlsx-pleiotropic_effects_all-locus_name
Genes (42): HEY2, KCNJ2, NDRG2, GATA6, LMCD1, HAND2, GOSR2, ABRA, KIAA1755, S100A1, HSPB7, SLC27A6, ADAMTSL3, BAG3, CDKN1A, SYNPO2L, EFEMP1, SHOX2, ZNF281, GJA5, PITX2, KDM1A, IGFBP3, GMDS, KCNQ1, NKX2-5, SRL, TBX5, RNF11, PLN, TMEM43, SOST, ADAMTS18, EPHB1, PPARGC1A, MYH6, FNDC3B, FDPS, MYL2, STRN, PRDM6, ACTN2

Column: 42256_2024_801_MOESM3_ESM.xlsx-pleiotropic_effects_cardiac-locus_name
Genes (26): NDRG2, EFEMP1, FNDC3B, SLC27A6, KIAA1755, MYL2, TMEM43, RNF11, TBX5, MYH6, CDKN1A, PRDM6, STRN, NKX2-5, PLN, SYNPO2L, SRL, ACTN2, KCNQ1, BAG3, ADAMTSL3, GATA6, HSPB7, GOSR2, PPARGC1A, PITX2

Column: 42256_2024_801_MOESM4_ESM.csv--Unnamed_0
Genes (49): FDPS, ABRA, HSPB7, EN1, NDUFV2, STRN, HEY2, PLN, PRDM16, KDM1A, MYL2, PITX2, KCNJ2, PIGL, GJA5, SYNPO2L, SOST, ADAMTS1, ACVR2A, DOCK9, FILIP1L, AFAP1, CDKN1A, TBX5, RNF11, ADAMTS6, NKX2-5, ACTN2, MYOZ2, CCDC91, NAV3, SHOX2, CCDC34, IGFBP3, SRL, NDRG2, PRDM6, GOSR2, FGF9, TTN, WNT16, MAF, MYH6, WASF3, BAG3, TMEM43, KDM2A, ADAMTS18, GATA6
